Gene lists read by software from the paper's tables and supplementary files (Rummagene). Names were converted to human gene symbols, whatever the organism studied; row order is not kept.

Genes (6): IL5, CCR3, CCR4, IL27, IL7, IL9
Column: fneur-10-01391.nxml--Variable
Caption: results for predictors of infarct volume and edema volume are shown in Tables 4, **5**  OLS regression variables predicting edema volume (n = 28)CCR4IFNa2IL-9Type 2 DiabetesIL-7IL-5CCR3IL-27

Paper: PMC6974670
